Gene lists read by software from the paper's tables and supplementary files (Rummagene). Names were converted to human gene symbols, whatever the organism studied; row order is not kept.

Genes (14): CCDC183, GSTT1, KDM5D, MSLN, MUC12, MUC20, PROS1, QPCT, QPRT, S100P, SLPI, ST6GAL2, TOX3, VSIG2
Column: 1479-5876-11-151.nxml--Gene_symble
Caption: Gene expression profiling of 8**1**  Part of the differentially up-regulated genesMUC12JARID1DS100PLOC100130716 /// MUC12GSTT1LOC100130216 /// USP9YMSLNPROS1CYorf15BVSIG2QPCTKIAA1984TOX3SLPIMUC20ST6GAL2QPRTTTTY15

Paper: PMC3702436
